Paper: PMC10107240 (part 7 of 8)
Gene lists read by software from the paper's tables and supplementary files (Rummagene). Names were converted to human gene symbols, whatever the organism studied; row order is not kept.

Column: JMV-95-0-s001.xlsx-Table_S12-Supplementary_Table_S12_DEGs_and_cell_cycle-associated_DEGs_of_Lung_tissue_datasets
Caption: from patients with COVID‐19, published between December 2019 and January 2021 (Supporting Information: Table **Si**)  Supporting information  Click here for additional data file
Genes (1690): A1BG, A1CF, AASS, ABAT, ABCA1, ABCA5, ABCA6, ABCB11, ABCB4, ABCB6, ABCC11, ABCC2, ABCC3, ABCC6, ABCG5, ABCG8, ABHD14B, ABHD2, ABHD3, ABHD4, ABLIM3, ACAA2, ACACB, ACAD10, ACAD11, ACAD8, ACADSB, ACADVL, ACAT1, ACAT2, ACKR2, ACMSD, ACO1, ACOT12, ACOX1, ACOX2, ACP2, ACP6, ACSL1, ACSL5, ACSM2A, ACSM2B, ACSM5, ACSS2, ACSS3, ACTA1, ACTC1, ACTR3C, ACVR1B, ACY1, ACY3, ADAM19, ADAM20, ADAMTS17, ADAMTS2, ADAT2, ADCY1, ADGRA3, ADGRG2, ADGRG6, ADGRG7, ADH1A, ADH1C, ADH4, ADH6, ADHFE1, ADI1, ADIPOR2, ADM2, ADRA1A, ADSS1, AFM, AFMID, AFP, AGAP9, AGFG2, AGL, AGMAT, AGMO, AGPAT5, AGT, AGTR1, AGXT, AGXT2, AHSG, AIFM1, AIG1, AIMP2, AK3, AK4, AKAP7, AKR1B10, AKR1C1, AKR1C2, AKR1C4, AKR1D1, AKR7A3, AKR7L, ALAS1, ALB, ALDH1B1, ALDH1L1, ALDH4A1, ALDH5A1, ALDH6A1, ALDH8A1, ALDOB, ALDOC, ALG3, ALG8, ALLC, ALPK1, ALPK2, AMBP, AMDHD1, AMPH, ANG, ANGPTL3, ANGPTL4, ANGPTL6, ANGPTL8, ANKHD1, ANKRD18A, ANKRD22, ANKRD26, ANKS4B, ANKZF1, ANPEP, ANXA10, ANXA9, AOC2, AOX1, APBB1IP, APBB3, APCS, APMAP, APOA1, APOA2, APOA4, APOA5, APOB, APOC2, APOC3, APOF, APOH, APOL1, APOL2, APOM, APOO, AQP9, AR, ARG1, ARHGAP11B, ARHGEF10L, ARK2C, ARL5B, ARMC12, ARPP21, ARSL, ARV1, ASAH2, ASAH2B, ASB13, ASCC1, ASCC3, ASGR1, ASGR2, ASL, ASPDH, ASPG, ASPM, ASS1, ATF5, ATF7IP2, ATG2B, ATP13A3, ATP2B2, ATP5F1B, ATP5F1C, ATP5MF, ATP5PF, ATP7B, ATPAF1, ATR, ATRN, ATRNL1, AURKA, AVPR1A, AZGP1, B3GNT3, BAAT, BABAM2, BCKDHB, BCKDK, BCL2L10, BCL2L11, BCL2L2-PABPN1, BCO2, BDH1, BGN, BHMT, BHMT2, BICDL1, BIVM, BKGD, BLNK, BLTP3B, BMAL1, BMAL2, BMP10, BNC1, BNIP3, BPHL, BRIP1, BTAF1, C11orf24, C14orf180, C17orf100, C19orf12, C1QTNF6, C1R, C1RL, C1S, C1orf226, C2, C2CD4A, C2orf72, C3, C3orf85, C4A, C4B, C4BPA, C4BPB, C5, C5orf15, C5orf22, C5orf34, C6, C6orf136, C8A, C8B, C8G, C8orf76, C9, C9orf43, CA1, CA5A, CALCA, CAMK2N2, CAPN12, CAPN5, CAPRIN2, CAPZA3, CASP4, CBLC, CBR4, CBS, CCDC14, CCDC15, CCDC150, CCDC158, CCDC198, CCDC38, CCDC73, CCL15, CCL16, CCL19, CCL20, CCN4, CCNB1IP1, CCNL2, CD177, CD1D, CDA, CDC16, CDCA8, CDH2, CDHR2, CDHR5, CDIN1, CDKN3, CDO1, CEACAM1, CEACAM8, CENPI, CENPV, CEP57, CERS2, CERS6, CES2, CES3, CES5A, CFAP20DC, CFAP97, CFB, CFH, CFHR1, CFHR2, CFHR3, CFHR4, CFHR5, CFI, CGREF1, CHAC2, CHAD, CHCHD10, CHD1L, CHDH, CHI3L1, CHKA, CHKB, CHRD, CHRDL2, CHST13, CHST15, CHST4, CIART, CIDEB, CIDEC, CIMIP2A, CKM, CKMT2, CLCN6, CLDN1, CLDN10, CLDN12, CLDN14, CLDN2, CLEC1B, CLEC4M, CLMN, CLPX, CLRN3, CLSTN3, CLTCL1, CLTRN, CLU, CLUH, CLYBL, CMYA5, CNDP1, CNGA1, CNOT11, CNOT2, CNTN3, COASY, COG3, COL18A1, COL27A1, COLEC10, COLEC11, COQ9, COX10, COX5A, COX6A1, COX6A2, COX8A, CP, CPB2, CPD, CPEB3, CPN1, CPN2, CPNE8, CPS1, CPT2, CRADD, CRAT, CREB3L3, CRELD1, CRHBP, CRIP3, CRP, CRYGS, CRYL1, CRYZ, CS, CSRP3, CTH, CTNNA3, CTPS1, CUX2, CXCL12, CXCL13, CXCL14, CXCL6, CXXC5, CYFIP2, CYP17A1, CYP1A1, CYP1A2, CYP21A2, CYP2A6, CYP2A7, CYP2B6, CYP2C18, CYP2C19, CYP2C8, CYP2C9, CYP2D6, CYP2D7, CYP2E1, CYP2J2, CYP39A1, CYP3A4, CYP3A5, CYP3A7, CYP4A11, CYP4A22, CYP4F11, CYP4F12, CYP4F2, CYP4F3, CYP4V2, CYP7A1, CYP7B1, CYP8B1, DAO, DAP, DBH, DCAF4L1, DCAF8, DCAKD, DCLRE1A, DCPS, DCXR, DDB2, DDIT4, DDT, DDX3Y, DECR1, DECR2, DENND10, DENND1A, DENND5B, DEPDC7, DERL2, DESI1, DGAT2, DHCR7, DHODH, DHRS13, DHTKD1, DIO1, DIPK1A, DLAT, DMGDH, DMRTA1, DNA2, DNAH14, DNAJA3, DNAJC12, DNAJC22, DNAJC25, DPAGT1, DPF3, DPYS, DPYSL4, DSG1, DSP, DTX1, DUS4L, DUSP10, DYNLT2, E2F8, EBP, ECHDC2, ECHDC3, ECHS1, ECI2, ECM1, EDEM3, EEF1AKMT4, EEPD1, EFNA1, EFNA2, EFNA3, EHHADH, EIF1AY, EIF4G3, ELL2, ELOVL2, ELOVL6, ELP2, EMSY, ENO1, ENO3, ENPEP, ENPP1, ENPP7, ENTPD5, ENTPD7, ENTPD8, ENTR1, EPB41L4B, EPHX2, EPO, ERCC5, ERG28, ERGIC1, ERLIN1, ERMARD, ERO1A, ERO1B, ERRFI1, ESCO2, ETFA, ETFB, ETFDH, ETNK2, ETNPPL, ETV6, EXT1, F10, F11, F12, F13B, F2, F2RL1, F5, F7, F8A1, F9, FAAH2, FABP1, FADS1, FADS2, FADS6, FAH, FAHD1, FAHD2A, FAM110B, FAM110C, FAM162A, FAM163B, FAM169A, FAM20A, FAM229A, FAM76B, FAM8A1, FAM9B, FASTKD1, FAT1, FBXO17, FBXO43, FCAMR, FCN2, FDFT1, FDPS, FETUB, FGA, FGB, FGF19, FGF21, FGF23, FGG, FGGY, FGL1, FH, FITM1, FLVCR2, FMO3, FMO4, FNBP4, FNDC3A, FNDC3B, FNDC4, FOXA3, FRRS1, FST, FTCD, FUBP3, FUT5, FUT6, G6PC1, GALNT15, GALNT2, GALT, GAMT, GAPDH, GARS1, GAS2, GATA4, GATM, GBA3, GBE1, GBP7, GC, GCAT, GCDH, GCGR, GCH1, GCKR, GCLC, GCLM, GCNT3, GCSH, GDA, GDF2, GDF7, GEN1, GET4, GFM2, GGCX, GGH, GGT5, GHR, GIPC2, GJB1, GJB2, GK, GLCE, GLDC, GLRX, GLS2, GLT1D1, GLTPD2, GLUD1, GLUD2, GLYAT, GLYATL1, GLYCTK, GMNC, GMPPA, GNAO1, GNE, GNMT, GNPNAT1, GOLGA8M, GOLT1A, GOT1, GOT2, GPAM, GPC6, GPHN, GPHRA, GPHRB, GPI, GPLD1, GPR135, GPR137B, GPR155, GPR180, GPR37, GPR88, GPRC5C, GPT, GPT2, GPX2, GRAMD2B, GRB14, GREB1L, GREM1, GRHPR, GRIA3, GRIN3A, GRINA, GRPEL1, GRTP1, GSDMB, GSDMC, GSTM1, GSTZ1, GTF2H2, GUCD1, GUF1, GYG2, GYS2, H1-1, H2AC1, H2AC17, H2AC7, H2BC21, H6PD, HAAO, HABP2, HADHB, HAL, HAMP, HAND2, HAO1, HAO2, HARS1, HAVCR1, HDAC6, HDAC8, HDHD3, HDHD5, HEBP2, HELZ, HEPACAM, HERC3, HESX1, HGD, HGF, HGFAC, HHEX, HIBADH, HIBCH, HIF1A, HIGD1A, HILPDA, HIPK2, HJV, HKDC1, HM13, HMBOX1, HMGB3, HMGCL, HMGCR, HMGCS1, HMGCS2, HMOX1, HNF1A, HNF4A, HNF4G, HOGA1, HP, HPD, HPN, HPR, HPX, HRG, HRH2, HS3ST3B1, HSBP1L1, HSD11B1, HSD17B12, HSD17B13, HSD17B2, HSD17B7, HSD3B7, HSPA4L, HSPA9, HTD2, HYKK, IARS1, IBTK, ID2, IDE, IDH1, IDH2, IDO2, IFITM1, IFITM2, IFITM3, IGF1, IGFBP1, IGFBP2, IGFBP3, IGFBP4, IGLON5, IGSF23, IGSF9, IL17RB, IL1R2, IL1RN, IL24, IL27, IL32, IL33R, IL36R, INHBC, INHBE, INSIG1, INSIG2, INSR, INTS10, IP6K3, IQGAP2, IRAK2, ISOC1, ITCH, ITGA1, ITIH1, ITIH2, ITIH3, ITIH4, ITPR2, JKAMP, KANK1, KBTBD11, KCND3, KCNJ10, KCNMB3, KCNT2, KCTD6, KDELR2, KDELR3, KDM5D, KHK, KIF14, KIF21A, KLHL25, KLHL31, KLHL5, KLKB1, KMO, KNG1, KNL1, KRT10, KRT222, KRTAP21-3, KRTAP5-6, KRTAP5-7, KYAT1, KYAT3, KYNU, L3HYPDH, LACTB2, LARP1B, LARP4, LBHD1, LBP, LCAT, LCN12, LCN2, LDHA, LDHD, LEAP2, LECT2, LEPR, LETMD1, LGALS4, LGALS8, LGR4, LIAS, LIPC, LIPG, LMAN1, LMOD2, LOC102723475, LOC102724023, LOC102724474, LONP2, LOX, LPA, LPGAT1, LPIN1, LPIN2, LRAT, LRG1, LRIF1, LRRC2, LRRC20, LRRC37A, LRRC8D, LSR, LTB4R, LTBR, LYG1, LYPLA1, MAB21L2, MAB21L3, MACO1, MAIP1, MAMDC4, MAMLD1, MAN2A1, MANEA, MANF, MAPK14, MARS2, MARVELD2, MASP1, MASP2, MAT1A, MB, MBD4, MBL2, MBNL2, MBOAT4, MCC, MCCC2, MCHR1, MDH2, MED9, MEIS2, MELK, METAP1D, METTL17, MFSD2A, MGAM2, MGAT4B, MGST1, MGST2, MIA2, MIA3, MICAL3, MICU3, MIMS1, MITD1, MIX23, MKI67, MLIP, MLXIPL, MMAA, MMACHC, MMP10, MMP8, MMUT, MOCOS, MOCS1, MOCS2, MOGAT2, MOGAT3, MOV10, MPC1, MPC2, MPHOSPH9, MPI, MPPED1, MPST, MPZ, MRO, MRPL2, MRPL35, MRPL37, MRPL39, MRPL46, MRPS10, MRPS31, MRRF, MSMO1, MSRB1, MST1, MSTO1, MT-ATP6, MT-CO1, MT-CO2, MT-CO3, MT-CYB, MT-ND1, MT-ND2, MT-ND4, MT-ND4L, MT-ND5, MT1B, MT1F, MT1G, MT1H, MT1HL1, MT1X, MTCH2, MTFR1, MTHFD1, MTIF2, MTMR4, MTO1, MTRF1, MTSS1, MTSS2, MTTP, MUC13, MUC20, MUC3A, MUC6, MVK, MXI1, MYBPC1, MYEOV, MYH6, MYH7, MYL2, MYL3, MYO18A, MYO18B, MYO19, MYO1E, MYO7A, MYOM1, MYORG, MYOZ2, MYPN, NADK2, NAGS, NAMPT, NAT2, NAT8, NAV2, NBPF11, NBPF12, NBPF15, NBPF19, NBPF20, NBPF8, NBPF9, NCOA2, NCR3LG1, NDC1, NDUFAF4, NDUFAF5, NDUFB4, NDUFB8, NDUFV2, NEB, NEDD4, NEK6, NETO1, NEU4, NEURL2, NEURL3, NFRKB, NFS1, NGEF, NGFR, NGLY1, NHERF1, NID1, NINJ1, NIPSNAP1, NIT2, NLGN4Y, NLN, NMT2, NNMT, NNT, NOD2, NOS1AP, NOTCH2NLC, NOXRED1, NPAS2, NPC1L1, NPIPA1, NPIPB11, NPIPB12, NPIPB15, NPIPB3, NPIPB4, NPIPB8, NPPA, NPY1R, NQO2, NR1D1, NR1H3, NR1H4, NR1I2, NR1I3, NR2C1, NR5A2, NRAP, NRBF2, NRBP2, NRCAM, NSUN6, NT5C3A, NUDT13, NUDT6, NUDT7, NUGGC, NUP88, NUSAP1, OAF, OGDHL, OIT3, OLAH, OLFM4, ONECUT1, ONECUT2, OR10J5, OR6A2, ORAI3, ORM1, ORM2, ORMDL1, ORMDL3, OSBP, OSGIN1, OTC, OTULIN, OVGP1, OXA1L, OXSM, P4HA1, P4HB, PABPC1L, PAH, PAM16, PAN2, PANK1, PANK3, PAQR9, PARP16, PATL1, PBLD, PC, PCBD1, PCCA, PCCB, PCDHGA10, PCK1, PCK2, PCSK6, PCTP, PCYT2, PDCD5, PDCD6, PDE11A, PDE8A, PDHX, PDIA4, PDIA5, PDK1, PDLIM5, PDSS1, PDZD8, PDZK1, PECR, PEMT, PEX11A, PFKFB1, PFKFB4, PGAM1, PGAM4, PGLYRP2, PGM3, PHAF1, PHC2, PHF21A, PHKA2, PHLDB2, PHYH, PHYHIPL, PHYKPL, PI15, PIAS2, PID1, PIGL, PIK3AP1, PIK3C2G, PIPOX, PITRM1, PKD1L3, PKHD1, PKLR, PLA2G2A, PLA2G5, PLCXD2, PLD1, PLEKHA1, PLEKHA6, PLG, PLGLB1, PLGLB2, PLIN1, PLIN2, PLIN4, PLIN5, PLOD1, PLOD2, PLPP5, PLPP6, PLTP, PMM2, PNKD, PNPLA3, PNPO, POLDIP2, POLE2, POLQ, PON1, PON2, PON3, POR, PPARA, PPARGC1A, PPFIBP2, PPIF, PPM1L, PPP1R1A, PPP1R3B, PPP1R3C, PPP1R3E, PPP2R1B, PRAP1, PRDX3, PREB, PRG4, PRH1, PRKAB2, PRKACA, PRKAG2, PROC, PRODH2, PROS1, PROX1, PROZ, PRPF39, PRR5-ARHGAP8, PRRG1, PRSS3, PRSS53, PSAT1, PSD3, PSMA2, PSTPIP2, PTCD2, PTGR1, PTGR2, PTPN3, PTPRH, PTS, PUS10, PUS3, PXK, PXMP2, PYGL, PZP, QPRT, R3HDM1, R3HDM2, RAB17, RAB3B, RABEPK, RAD52, RAD54B, RALGPS2, RANBP10, RASGRP3, RBKS, RBP4, RBP5, RDH11, RDH16, RDH5, REEP6, RELN, RESF1, RETREG1, RETSAT, RFFL, RFX7, RGN, RGPD8, RGS14, RHOQ, RIDA, RIPOR3, RIPPLY1, RNASE2, RNASE4, RNF103, RNF152, RNF157, RNPC3, RORA, RPP40, RPRD1B, RPS10, RPS26, RPS4Y1, RPS6KL1, RTL4, RTN4RL2, RTP3, RTTN, RWDD3, RWDD4, S100A12, SAA1, SAA2, SAA2-SAA4, SAA4, SACK1G, SALL1, SALL4, SAP130, SAR1B, SARDH, SATB2, SC5D, SCARB1, SCCPDH, SCD, SCG5, SCLY, SCML1, SCN8A, SCP2, SDHA, SDHB, SDS, SEC14L2, SEC16B, SEC23A, SEC24A, SEC24B, SEC24D, SEC31A, SEC61A1, SEC61A2, SELENOI, SELENOP, SEMA4G, SEPSECS, SERINC2, SERPINA1, SERPINA10, SERPINA11, SERPINA3, SERPINA4, SERPINA5, SERPINA6, SERPINA7, SERPINB4, SERPINC1, SERPIND1, SERPINE1, SERPINE2, SERPINF1, SERPINF2, SERPING1, SETD5, SFXN1, SFXN4, SFXN5, SGK2, SHBG, SHFL, SHLD3, SHMT1, SHMT2, SHPK, SHROOM1, SHTN1, SIAE, SIGLEC10, SIGMAR1, SIMC1, SIRPA, SIRT5, SLAMF9, SLC10A1, SLC10A5, SLC10A7, SLC12A7, SLC13A3, SLC13A5, SLC15A1, SLC15A4, SLC16A1, SLC16A2, SLC16A7, SLC17A1, SLC17A2, SLC17A3, SLC17A4, SLC17A9, SLC1A2, SLC20A1, SLC22A1, SLC22A25, SLC22A3, SLC22A7, SLC22A9, SLC23A2, SLC25A1, SLC25A10, SLC25A13, SLC25A15, SLC25A18, SLC25A27, SLC25A30, SLC25A42, SLC25A47, SLC26A1, SLC26A6, SLC27A2, SLC27A4, SLC27A5, SLC28A1, SLC2A10, SLC2A2, SLC30A1, SLC30A10, SLC30A7, SLC31A1, SLC35B1, SLC35C1, SLC35D1, SLC35D2, SLC35G1, SLC37A4, SLC38A3, SLC38A4, SLC38A7, SLC38A9, SLC39A14, SLC39A5, SLC41A2, SLC43A1, SLC43A3, SLC46A3, SLC47A1, SLC51A, SLC5A3, SLC5A6, SLC67A1, SLC67A2, SLC6A1, SLC6A12, SLC7A2, SLC7A9, SLC9A8, SLC9B2, SLCO1B1, SLCO1B3, SLCO5A1, SMAD1, SMCO2, SMIM24, SMLR1, SMOC1, SMOX, SMPD1, SMPDL3A, SMPX, SMYD1, SNAI2, SNORC, SNRNP48, SNTB1, SOD2, SORBS1, SORBS2, SORD, SORL1, SOWAHA, SOX6, SPAG5, SPATA25, SPATA31H1, SPATA6L, SPIN3, SPINK1, SPP2, SPRR1B, SPRYD4, SPTA1, SPTBN2, SQLE, SRD5A1, SREBF1, SRP54, SRPK1, SRPRA, SS18, SS18L1, SSBP3, SSTR2, ST3GAL6, ST6GAL1, STAB2, STAP2, STARD5, STAT2, STEAP1, STEAP3, STIL, STRADB, STX1B, SUCLG2, SUGCT, SULF2, SULT1B1, SULT2A1, SUMO4, SUPT7L, SUPV3L1, SURF4, SUSD3, SYN1, SYPL2, SYT12, SYT17, SYT7, SYT9, SYTL5, SYVN1, TAB2, TACO1, TADA1, TAF7L, TAF9, TAS2R13, TAS2R14, TAS2R20, TAS2R3, TAS2R4, TAS2R43, TAS2R5, TAT, TBC1D3, TBC1D8, TBL1Y, TBX15, TBX20, TCAF2, TCAIM, TDO2, TDRD1, TDRD15, TDRD9, TECRL, TENM1, TF, TFB1M, TFG, TFR2, TGDS, TGM2, THBS2, THNSL2, THPO, THRSP, TIGD2, TIMD4, TIMP1, TJP2, TKFC, TLCD4, TLCD4-RWDD3, TLX1, TM2D3, TM4SF4, TM4SF5, TM6SF2, TMBIM6, TMCO6, TMED7, TMEM117, TMEM123, TMEM131L, TMEM140, TMEM171, TMEM176A, TMEM176B, TMEM177, TMEM182, TMEM184A, TMEM200C, TMEM220, TMEM26, TMEM260, TMEM33, TMEM37, TMEM38B, TMEM45A, TMEM45B, TMEM69, TMEM82, TMEM86B, TMEM92, TMEM97, TMIGD3, TMLHE, TMOD1, TMPRSS6, TMPRSS9, TMSB4Y, TMT1B, TNFAIP8, TNFRSF11B, TOM1L1, TOMM70, TOP3B, TOX3, TP53INP1, TPD52L1, TPP2, TPST1, TRAM2, TRAP1, TRDN, TRIB3, TRIM10, TRIM15, TRIM27, TRIM31, TRIM40, TRIM55, TRIM66, TRMT11, TRPC5, TRPM7, TRPM8, TRPT1, TRPV1, TRUB2, TSHZ2, TSKU, TSPAN6, TST, TTC38, TTC39C, TTC9C, TTPA, TTPAL, TTR, TUBE1, TUBG1, TUBG2, TULP3, TUT7, TYW5, UBAP1L, UBD, UBE2T, UBE4A, UBR4, UCHL3, UFD1, UGDH, UGP2, UGT1A1, UGT1A3, UGT1A4, UGT1A5, UGT1A6, UGT1A7, UGT1A8, UGT1A9, UGT2A3, UGT2B10, UGT2B15, UGT2B4, UGT2B7, UGT3A1, UNC119, UNC5CL, UNC93A, UPB1, UPP1, UPP2, UQCC1, UQCRC2, UROC1, USF3, USP28, USP30, USP31, USP35, USP9Y, USPL1, UTY, VAMP1, VDAC1, VIL1, VKORC1, VNN1, VPS37A, VTN, VWCE, WASF1, WDR19, WDR59, WDR72, WIPI1, WNK3, WNT3, WT1, WWP1, XDH, XIRP1, XIRP2, XPNPEP1, XPNPEP2, XPOT, XYLB, YIF1A, YIPF1, ZBTB25, ZDHHC19, ZDHHC23, ZFHX4, ZFP1, ZFY, ZHX1-C8orf76, ZIC1, ZKSCAN8, ZMYM2, ZNF281, ZNF292, ZNF563, ZNF605, ZNF684, ZNF700, ZNF717, ZNG1E, ZYG11A

Column: JMV-95-0-s001.xlsx-Table_S12-Unnamed_3
Caption: from patients with COVID‐19, published between December 2019 and January 2021 (Supporting Information: Table **Si**)  Supporting information  Click here for additional data file
Genes (514): ABCE1, ACSL1, ACSL4, ADAM12, ADAM9, ADAMDEC1, ADAMTS16, ADAMTS3, ADGRL4, AGFG1, AGPAT5, AK4, ALDH18A1, ALDH1B1, ALDH1L2, ALPK2, ANLN, AP2S1, AP3S1, AQP9, ARF4, ARL4C, ASS1, ATG4A, ATP13A3, ATP6V1A, B4GALT5, BASP1, BCAT1, BGN, BICC1, BLOC1S6, BMAL2, BMX, BPI, BRIP1, BUB1B, BZW1, C1R, C1S, C1orf122, CALD1, CALU, CAPZA1, CARD19, CCDC71L, CCDC80, CCN4, CCNG1, CCT8, CD248, CD276, CD59, CDC6, CDC7, CDCA3, CDCA8, CDH11, CDK1, CDK2AP1, CDKN2C, CEMIP, CENPE, CENPH, CENPK, CENPW, CEP55, CERCAM, CHEK1, CHRDL2, CHSY1, CIAO2A, CILP, CISD1, CKAP2, CKAP4, CLMP, CNIH1, CNN3, COL15A1, COL16A1, COL18A1, COL1A1, COL1A2, COL3A1, COL4A1, COL4A2, COL5A1, COL5A2, COL6A2, COL6A3, COPS8, COQ10B, CPD, CPXM1, CR1, CRLF1, CSGALNACT2, CSMD2, CTHRC1, CTSA, CTSB, CTSL, CYP19A1, CYP1B1, CYP27C1, CYP7B1, DAP, DBF4, DDX21, DEPDC7, DIRAS1, DLGAP5, DOK5, E2F3, E2F7, ECT2, EEF1B2, EGFL6, EID2, EIF3E, EIF5AL1, ELK1, ELL2, ELOVL5, EMILIN1, ENO1, ENTPD7, ESPL1, EXO1, FAAP24, FAM114A1, FAM114A2, FAM20C, FANCI, FAP, FBLIM1, FBN1, FGF7, FHL3, FKBP10, FKBP14, FNDC3B, FNDC4, FOXM1, FRMD6, FSTL1, FUNDC1, GALNT1, GAPDH, GARS1, GASK1B, GBE1, GBP2, GCH1, GDF15, GEM, GFPT1, GINS4, GJA1, GJB2, GK, GLA, GLRX, GNB4, GNG12, GNL3, GNPNAT1, GOLGA5, GOLT1B, GPC6, GPI, GPR176, GPR78, GPX8, GREM1, GSTO1, GYG1, H1-4, H2AC25, H2AZ1, H2BC10, H2BC11, H2BC12, H2BC13, H2BC15, H2BC18, H2BC4, H2BC5, H4C1, HAPLN3, HDIP1, HELLS, HIF1A, HIGD1A, HILPDA, HJURP, HMGA1, HMGB3, HMGB4, HNRNPH2, HPRT1, HS2ST1, HS6ST2, HSPA13, HSPA9, HTRA1, IDH1, IER5L, IFI16, IGDCC4, IGF1, IGFBP7, IKBIP, IL13RA2, IL1R1, ILF2, IRGM, ITGA7, ITGAV, KCND3, KCNE4, KDELR2, KIF11, KIF14, KIF26B, KIF2C, KIF4A, KPNA2, KRAS, LACTB, LAMA1, LAMP2, LDHA, LDHB, LDLRAD3, LGI2, LIN54, LIPG, LMAN1, LOX, LOXL1, LRP12, LRRC59, LRRC75A, LUM, LXN, LY96, LYPLA1, MAD2L2, MAGED1, MAP1B, MAP1LC3B, MCM6, MCUB, MEDAG, MELK, MGST1, MINAR1, MKI67, MMD, MMP1, MMP11, MMP14, MMP2, MMP7, MMP8, MMP9, MORF4L2, MOSPD1, MOXD1, MPP1, MPZL1, MRPL15, MRPL36, MRPL47, MSANTD3, MSC, MSX2, MTHFD2, MXD1, MYBL2, MYEOV, MZT1, NAA50, NAMPT, NDC80, NFIL3, NME1, NNMT, NPL, NPM1, NPM3, NPTX2, NRAS, NRBF2, NUF2, NUSAP1, NXT2, OAT, OLA1, OR7C1, OSBPL8, OSTC, P4HA3, P4HB, PAICS, PAPPA, PARPBP, PBK, PCBP3, PCDH17, PCNA, PCSK1, PDE1A, PDGFRB, PDLIM4, PFN2, PGAM1, PGD, PGK1, PGM2L1, PI15, PICALM, PIK3R3, PKM, PLAUR, PLIN3, PLOD2, PLPP4, PLSCR1, PLTP, POGLUT2, POMP, POSTN, POT1, PPAT, PPIC, PPIF, PRCP, PRDX4, PRRX1, PRSS23, PSMB3, PSMD14, PSMG1, PTGFRN, PTTG1, PTX3, PYGL, QPCT, RAB13, RAB31, RAB32, RAB3IL1, RAB42, RAB5A, RAB8B, RAD23B, RAD51AP1, RAN, RANBP9, RARRES1, RASGRF2, RASL11B, RCC1, RECQL, RFK, RHOQ, RLIM, RNASE2, ROR2, RPL15, RPL22L1, RPL29, RPL36A, RPL39L, RPL4, RPL5, RPL7, RPLP0, RPS10, RPS12, RPS18, RPS19, RPS3, RPS5, RPS7, RPS8, RPSA, S100A12, S100A16, S100A8, S100A9, SAMSN1, SCG5, SDCBP, SEC23A, SEC24A, SEC61A1, SEC61B, SEC61G, SELE, SELENOF, SERPINE2, SERPINF1, SFXN1, SGTB, SH3PXD2A, SH3PXD2B, SHC1, SHISAL1, SHMT2, SKA1, SLC16A1, SLC16A14, SLC16A7, SLC25A5, SLC26A2, SLC2A5, SLC30A1, SLC30A7, SLC35F2, SLC35G1, SLC36A1, SLC39A14, SLC39A7, SLC4A7, SLC9B2, SMPDL3A, SNAI2, SNAPC1, SNX9, SOCS5, SOD2, SPARC, SPATS2, SPC24, SPOCK1, SPP1, SPRED3, SPSB1, SRP72, SRP9, SRPK1, SRPRB, SRPX, SSR3, STEAP1, STEAP2, STK38L, STRAP, SULF1, TAF13, TAF1D, TDO2, TENM3, THBS1, THBS2, THY1, TIFA, TIMP1, TIPE3, TMED2, TMED3, TMED7, TMED9, TMEM117, TMEM167A, TMEM200A, TMEM38B, TMIGD3, TNC, TNFAIP6, TNFSF13B, TOP2A, TPI1, TPM4, TPST1, TPX2, TRAM1, TRPC4, TSLIG3A, TUBG1, TWF1, TXNRD1, UBE2D1, UBE2E1, UBLCP1, UCHL1, UGCG, UGDH, ULBP2, UPP1, VAMP7, VASN, VCAM1, VCAN, VDAC1, VDR, VMP1, WASF1, WIPI1, WT1, XPNPEP2, XPOT, YARS1, YES1, YIPF5, YWHAG, ZDHHC20, ZMAT3, ZNF281, ZWILCH

Column: JMV-95-0-s001.xlsx-Table_S12-Unnamed_4
Caption: from patients with COVID‐19, published between December 2019 and January 2021 (Supporting Information: Table **Si**)  Supporting information  Click here for additional data file
Genes (990): AADACL2, ABCA8, ABCG5, ABO, ABRA, ACACB, ACADL, ACSM6, ACVR2B, ACYP1, ADAM29, ADAMTS17, ADAMTSL3, ADAMTSL4, ADAP1, ADARB2, ADCY7, ADCY8, ADCY9, ADGRB1, ADGRD1, ADGRV1, ADHFE1, ADIRF, ADRB1, ADRB2, ADTRP, AFF3, AGBL1, AGBL2, AGBL4, AGER, AGTR2, AGXT, AHNAK, AJAP1, AKNAD1, ALB, ALK, ALOX15, ALPK3, ALS2CL, AMBP, AMPD1, ANGPTL6, ANK3, ANKRD29, ANO1, ANOS1, ANXA10, APOA1, APOA5, APOBEC4, APOF, APOH, AQP7, ARFGEF3, ARHGAP44, ARHGEF26, ARHGEF28, ARHGEF33, ARHGEF37, ARHGEF4, ARHGEF5, ARL14EPL, ARPP21, ARRB1, ARSD, ART3, ARVCF, ASPG, ATF7IP2, ATOH8, ATP4B, ATXN7L2, AWAT2, B3GALNT1, B3GALT5, B3GAT1, B3GNT7, B3GNT8, BAIAP2, BAIAP3, BCL2L14, BCO1, BDNF, BMP3, BMPER, BNIPL, BRICD5, BRSK2, BSND, BTC, BTNL8, C10orf67, C11orf16, C13orf46, C14orf132, C16orf78, C17orf113, C19orf84, C1QTNF8, C1orf116, C1orf226, C2orf92, C3orf49, C5, C8B, C8orf34, CACNA1D, CACNA1S, CACNA2D2, CACNA2D3, CACNB4, CACNG1, CACNG4, CACNG8, CADM1, CADPS, CALCR, CAMSAP3, CAPN12, CAPN3, CAPN9, CAV1, CAVIN2, CBFA2T3, CBX7, CCDC141, CCDC180, CCDC187, CCDC191, CCDC30, CCDC85A, CCER2, CCK, CCL17, CCN6, CCNB3, CD101, CD160, CD1C, CD1E, CD40LG, CD52, CD5L, CDAN1, CDC42BPG, CDH20, CDK3, CELSR1, CEP126, CES1, CES4A, CFAP100, CFAP141, CFAP157, CFAP44, CFAP46, CFAP57, CFAP70, CFAP74, CFAP77, CFAP91, CFD, CGN, CGNL1, CHD5, CHIA, CHRM1, CHRNA10, CHRNA2, CHRNA4, CHST12, CHST4, CIITA, CIMAP1B, CIMAP1C, CIMAP2, CIMIP2C, CIMIP6, CKB, CLDN15, CLDN18, CLDN19, CLDN24, CLEC18C, CLEC19A, CLEC4C, CLIC3, CLIC5, CLYBL, CNNM2, CNNM3, CNTN6, COBL, COL11A2, COL13A1, COL26A1, COL28A1, COL2A1, COL4A3, COL4A4, COL9A1, COLEC10, COQ7, COX20, CPAMD8, CPB2, CRACDL, CRACR2B, CRIP1, CROCC2, CSRNP1, CTC1, CTF1, CTNND2, CWH43, CX3CR1, CXADR, CYB5R2, CYP1A2, CYP26A1, CYP2B6, CYP2J2, CYP3A5, CYP4B1, CYP4F22, CYS1, CYTH2, CYTL1, DACT2, DAPK1, DAPK2, DAPL1, DCC, DCDC2, DCDC2C, DCT, DCX, DDC, DEGS2, DENND11, DENND2A, DGKG, DGKK, DIPK1B, DIRAS2, DISP1, DLEC1, DLGAP1, DMPK, DNAAF1, DNAH1, DNAH10, DNAH11, DNAH2, DNAH5, DNAH6, DNAH7, DNAH9, DNAI1, DNAI4, DNALI1, DOK7, DPP10, DPP6, DRC12, DRC3, DRD1, DSCAM, DSCAML1, DUSP28, DYNLT4, DYRK1B, ECHDC2, ECRG4, EDA, EDDM3B, EFCAB6, EFCAB9, EFCC1, EFR3B, EML6, EMP2, ENGASE, ENHO, ENTPD2, ENTREP1, ENTREP2, EPB41L5, EPOR, EPPIN, EPS8L1, EPS8L2, EPS8L3, ERBB4, ERICH4, ERVFRD-1, ESRRG, ETV5, EVA1A, EXOC3L4, EXPH5, F11, F2, FAAH, FAM161B, FAM167A, FAM174B, FAM177B, FAM184A, FAT3, FAXDC2, FBN3, FBXL16, FBXO40, FCER1A, FCRL6, FDCSP, FFAR4, FGD2, FGF8, FGFBP2, FGFR4, FHIP1A, FIGNL2, FILIP1, FITM1, FLACC1, FMO2, FMO5, FN3K, FOS, FOSB, FOXA2, FOXD4L1, FOXN1, FREM2, FREM3, FRMD3, FRMPD2, FRY, FXYD1, FXYD3, FZD5, FZD8, GABRG1, GALNT13, GARIN6, GARNL3, GAS2, GAS2L2, GATA6, GCGR, GCNT2, GCOM1, GDF10, GDF7, GDPD3, GDPD5, GFRAL, GJB1, GJC2, GNAZ, GNG7, GPA33, GPD1, GPLD1, GPM6A, GPR151, GPR158, GPR17, GPR25, GPR37L1, GPR75, GPRC5A, GRAMD2A, GRB7, GREM2, GRIA1, GRIK4, GRIN2A, GRIN3B, GRK1, GRM5, GRM8, GSTA2, GSTM5, GSTO2, GTF2IRD2B, H1-7, HAPLN1, HEXIM2, HHATL, HHIP, HIF3A, HIPK4, HIRIP3, HIVEP3, HJV, HNF1B, HOGA1, HOMER2, HPGD, HS3ST6, HSD17B6, HSD3B1, HSFX4, HTR1D, HTR6, IBA57, ICAM5, IFT140, IGFBP1, IGSF3, IHH, IL16, IL17RE, IL20RA, IL23R, ING5, INMT, INO80E, INSM2, IQCN, IRX2, IRX3, IRX5, ITGA3, ITGAL, ITLN2, JADE2, JAKMIP2, JMJD7-PLA2G4B, JPH1, JPH4, JUND, KANK1, KANK3, KASH5, KCNA1, KCNA10, KCNB1, KCNH2, KCNJ6, KCNK10, KCNK3, KCNQ4, KCNS3, KCTD19, KDF1, KHDRBS2, KIAA0408, KIAA1328, KIAA1549, KIAA1614, KIAA1671, KLF15, KLF5, KLHDC9, KLHL34, KLK7, KLRG2, KNDC1, KRABD2, KRT72, KRT73, LAMA3, LANCL3, LAT, LCAT, LCT, LDLRAD1, LETM2, LGI3, LGR5, LGR6, LHFPL3, LHFPL7, LHX4, LIFR, LIM2, LIMCH1, LIMS2, LINGO4, LIPH, LMNTD2, LMO7, LMTK1, LMTK3, LNX1, LONRF1, LPAR3, LPAR5, LPO, LRATD1, LRIT1, LRIT3, LRP2BP, LRP4, LRRC14B, LRRC31, LRRC36, LRRC3B, LRRC46, LRRC53, LRRC56, LRRN3, LRRN4, LRRTM4, LRTM1, LTBP4, LTC4S, LTK, LYZL6, MAB21L4, MACF1, MAGEE2, MAGI3, MAP1LC3C, MAP3K15, MAP3K21, MAP4K2, MAPK15, MAPK4, MAPK8IP2, MARCOL, MCCD1, MCOLN3, MDGA1, MEGF11, MEPE, METTL27, MFSD2A, MGAT3, MGAT5B, MIB2, MISP3, MLANA, MME, MMP28, MOGAT1, MOK, MPP3, MRGPRX2, MS4A15, MS4A2, MSANTD1, MTARC1, MTTP, MTURN, MUC13, MUC15, MUC2, MUC5AC, MVB12B, MXD4, MYBPHL, MYH14, MYH7B, MYL1, MYO15B, MYO5B, MYO5C, MYO7B, MYOC, MYRF, MZF1, NAT8, NBPF12, NCALD, NCCRP1, NCKAP5, NDRG2, NDRG4, NEDD4L, NEIL1, NFATC2, NHERF4, NHLRC4, NHSL1, NIM1K, NINJ2, NIPSNAP3B, NISCH, NKD1, NKX2-1, NKX3-2, NMBR, NMUR1, NOS1, NOTUM, NR2E3, NR3C2, NRG2, NRG3, NRXN3, NTHL1, NUDT7, NXF3, NXPH3, OASL, OBSCN, OLFML2A, OR10A6, OR10AD1, OR2B11, OR51Q1, OR5P2, OR5P3, OR6K3, OR8A1, OR8B8, OR8D1, OTUB2, OVCH2, OVOL2, P3H2, PACRG, PAIP2B, PAK4, PAK5, PALD1, PARD6B, PATJ, PAX6, PAX8, PBOV1, PCARE, PCDH11X, PCDH15, PCDHGA3, PCDHGA5, PCDHGA8, PCDHGB4, PCDHGC4, PCSK9, PCYT1B, PDE1C, PDZD2, PDZD4, PER2, PET100, PGAP2, PGC, PHACTR3, PILRB, PIP5K1B, PITPNM3, PKP2, PLA2G2D, PLA2G4F, PLA2G6, PLAC8, PLCB2, PLCH1, PLCL1, PLEKHA6, PLEKHG4B, PLEKHG6, PLEKHH1, PLG, PLLP, PLPPR1, PLPPR3, PMM1, PNMT, PNPLA6, PNPLA7, PON1, POU3F2, PPIL6, PPL, PPP1R14D, PPP1R17, PPP1R26, PPP1R9A, PPP2R3B, PRB1, PRB4, PRCD, PRDM11, PRDM16, PRH2, PRKAG3, PRKCG, PRKG2, PRLR, PRMT8, PROCA1, PROSER2, PROZ, PRPH, PRR18, PRR29, PRRT1B, PRSS1, PRSS12, PRSS16, PRSS37, PRX, PSG1, PSG4, PSG6, PTGDR, PTPN21, PTPN5, PTPRF, PXMP4, PYROXD2, QRFP, QRICH2, RAB11FIP1, RAB3IP, RAB40B, RAD52, RADIL, RALGPS1, RAPGEF3, RASGRF1, RASGRP2, RAX2, RBFOX1, RBPJL, RDH13, REC8, REEP1, RFX2, RGL3, RGR, RGS11, RGS6, RGS7, RGS9BP, RIMKLA, RIMS1, RIPK4, RNASE7, RNF128, ROBO2, ROBO3, RORC, RP1, RSPH6A, RSPO1, RTKN2, RTN1, RTP3, RXFP2, RYR1, S1PR5, SCAI, SCD5, SCG3, SCN4B, SCUBE1, SEBOX, SEC14L3, SEC14L4, SELENBP1, SEMA3B, SEMA4G, SEMA5A, SEMA6A, SEMA6D, SENP8, SERPINA10, SERPINA9, SERPINB11, SERTM1, SETD6, SFTPC, SGSM1, SH2B1, SH2D3A, SH3GL2, SH3GL3, SHANK2, SHANK3, SHH, SHISA6, SHROOM3, SIGIRR, SIGLEC6, SIX2, SLAIN1, SLC16A11, SLC16A12, SLC18A2, SLC19A1, SLC19A3, SLC1A1, SLC22A10, SLC22A23, SLC22A24, SLC22A25, SLC22A6, SLC24A4, SLC25A18, SLC25A45, SLC25A47, SLC26A3, SLC27A6, SLC29A2, SLC2A12, SLC30A8, SLC31A2, SLC39A5, SLC39A8, SLC3A1, SLC46A2, SLC5A1, SLC5A2, SLC5A9, SLC6A20, SLC6A4, SLC9A2, SLCO1A2, SLIT2, SLITRK2, SLITRK3, SLITRK5, SLPI, SMIM32, SMIM33, SMPD3, SNRNP70, SNX22, SNX25, SNX32, SOSTDC1, SOX10, SPAAR, SPACA6, SPAG8, SPATA21, SPATA22, SPATA31E1, SPEF2, SPHKAP, SPINK6, SPINK7, SPN, SPOCK2, SPRING1, SRRM4, ST6GALNAC2, ST8SIA1, ST8SIA3, STAC, STARD3, STARD9, SULT1A1, SULT1A2, SULT2B1, SUSD2, SVOPL, SYCP3, SYDE2, SYNE1, SYT1, SYT15, SYT2, TACSTD2, TAL1, TAS2R5, TAS2R9, TAT, TBC1D17, TBX21, TCAP, TEDC1, TEDDM1, TEKT4, TENT5B, TGM3, TGM4, THRSP, TLDC2, TLE6, TM4SF20, TMC8, TMEFF2, TMEM125, TMEM130, TMEM132D, TMEM139, TMEM178A, TMEM213, TMEM229B, TMEM255A, TMEM74B, TMEM88, TMEM8B, TMPRSS3, TMPRSS7, TNFSF12, TNFSF13, TNNC1, TNNT1, TNXB, TOGARAM2, TPCN1, TPO, TPPP, TPSB2, TPSG1, TRHDE, TRIM63, TRMT44, TRPC3, TRPM5, TRPM8, TSPAN13, TSPAN8, TSPOAP1, TSTD1, TTC12, TTC16, TTC21A, TTC34, TTLL7, TTN, TTPA, TULP2, TXK, TYR, UBA7, UBQLN3, UBXN11, UCP3, UGT2A1, UGT2B7, UGT3A1, UMODL1, UNC13B, UNC13D, UNC5D, UPK3B, UROC1, USH2A, USHBP1, VIPR1, VSIG10, VSIG2, VWA3A, VWA7, WBP1, WDFY4, WDR49, WDR83, WFDC11, WFIKKN2, WFS1, WIF1, WNT3A, WNT4, WNT7A, WNT9A, WSCD2, XAF1, YPEL1, YPEL4, ZAR1, ZBTB16, ZC3H12B, ZDHHC11, ZDHHC14, ZFHX2, ZFP2, ZFP3, ZG16, ZG16B, ZMAT1, ZNF135, ZNF211, ZNF385B, ZNF385C, ZNF473, ZNF487, ZNF575, ZNF596, ZNF662, ZNF691, ZNF704, ZNF75A, ZNF862, ZSCAN31, ZSWIM4

Column: JMV-95-0-s001.xlsx-Table_S12-Unnamed_7
Caption: from patients with COVID‐19, published between December 2019 and January 2021 (Supporting Information: Table **Si**)  Supporting information  Click here for additional data file
Genes (75): ACVR1B, APCS, ARG1, ASAH2, ASL, ASS1, ATF5, AURKA, BMAL1, CDC16, CDKN3, CENPV, CEP57, CNOT11, CNOT2, CPS1, CRADD, E2F8, ENTR1, FBXO43, GCH1, GEN1, GMNC, GPHN, HHEX, HIPK2, ID2, IFITM1, IFITM2, IFITM3, IGF1, INSR, KIF14, LIAS, MEIS2, MELK, MKI67, MLXIPL, MOCOS, MOCS1, MOCS2, MYO19, NAGS, NEK6, NFS1, NHERF1, NOXRED1, NR1D1, NUDT6, NUGGC, NUSAP1, OTC, P4HB, PKHD1, PRAP1, PRKACA, PROX1, PSMA2, PTPN3, RPRD1B, SLC25A15, SPAG5, SYT7, TAS2R13, TM4SF5, TOM1L1, TP53INP1, TPD52L1, TRIM15, TRIM27, TRIM31, TSKU, TUBG1, UBD, UPP1

Column: JMV-95-0-s001.xlsx-Table_S12-Unnamed_8
Caption: from patients with COVID‐19, published between December 2019 and January 2021 (Supporting Information: Table **Si**)  Supporting information  Click here for additional data file
Genes (109): ADAMTS1, AICDA, AIF1, ANKK1, ANXA1, APBB1, BEX2, BIRC7, BMP2, BMP4, BMP7, BRINP3, BRSK1, BRSK2, BTC, BTG2, BTG4, CAMK2A, CAV2, CCDC8, CCND2, CCND3, CCNI2, CCNJL, CDK15, CDKN1C, CDKN2B, CEP131, CETN2, CIT, DAB2IP, DRD2, DUSP1, EDN1, EDN3, FAM107A, FBXL22, FGF10, FGFR2, FHL1, FOXC1, FOXO4, FZD9, GADD45B, GADD45GIP1, GAS1, GAS2L1, GATA3, GFI1B, GPNMB, GRK5, HEXIM1, HSP90AA1, IL1A, INHBA, IQGAP1, JUN, JUNB, JUND, KANK2, KLF4, MAP9, MCIDAS, MCM2, MECOM, MLF1, MN1, MYC, NANOS3, NEK10, NEK11, NES, NOP53, NR4A1, NUPR2, OBSL1, PDGFB, PIM3, PKD2, PLK3, PPP1R15A, PPP1R9B, PRDM11, PRKAR2B, RAB11FIP4, RGCC, RPL26, RPRM, RPS27A, RXFP3, SMIM22, SMOC2, SOX15, SOX2, STOX1, SUSD2, TAL1, TCIM, TGFB2, TP73, TRIM71, TUBA1A, TUBB4B, UBB, UBE2S, USP44, USP51, ZBTB17, ZNF385A

Column: JMV-95-0-s001.xlsx-Table_S12-Unnamed_10
Caption: from patients with COVID‐19, published between December 2019 and January 2021 (Supporting Information: Table **Si**)  Supporting information  Click here for additional data file
Genes (44): ANLN, BCAT1, BUB1B, CCNG1, CDC6, CDC7, CDK1, CDKN2C, CENPE, CHEK1, DBF4, DLGAP5, E2F3, E2F7, ECT2, ESPL1, FAP, FOXM1, IGF1, KIF11, KIF14, LIN54, MCM6, MELK, MKI67, MYBL2, NDC80, NPM1, NUSAP1, PCNA, PDGFRB, PLSCR1, PSMB3, PSMD14, RCC1, SDCBP, THBS1, TPX2, TUBG1, UBE2D1, UBE2E1, UPP1, YWHAG, ZWILCH

Column: JMV-95-0-s001.xlsx-Table_S12-Unnamed_11
Caption: from patients with COVID‐19, published between December 2019 and January 2021 (Supporting Information: Table **Si**)  Supporting information  Click here for additional data file
Genes (17): BRSK2, BTC, CCNB3, CDK3, GATA6, HEXIM2, HPGD, INSM2, JUND, MRGPRX2, PER2, PPP2R3B, PRDM11, SPATA22, SUSD2, TAL1, TMEM8B

Column: JMV-95-0-s001.xlsx-Table_S13-Unnamed_1
Caption: from patients with COVID‐19, published between December 2019 and January 2021 (Supporting Information: Table **Si**)  Supporting information  Click here for additional data file
Genes (125): ANLN, AURKA, AURKB, BIRC5, BMP4, BRCA2, BUB1, BUB1B, CAV2, CCNA1, CCNB1, CCNB2, CCNE1, CCNE2, CDC25A, CDC25C, CDC45, CDC6, CDC7, CDCA2, CDCA3, CDCA5, CDK1, CDKN1C, CDKN2A, CDKN3, CDT1, CENPA, CENPE, CENPI, CENPK, CENPM, CENPN, CENPW, CEP55, CHEK1, CIT, CYP1A1, DLGAP5, DMC1, DNA2, DSCC1, E2F1, E2F7, EGF, ERCC6L, ESPL1, EXO1, FBXL15, FBXO43, FBXO5, FEN1, FKBP6, FOXM1, GFI1B, GINS1, GINS2, GINS4, GMNN, GPR132, GTSE1, HASPIN, HELLS, HEPACAM2, HMGA2, IGF1, INHBA, KIF11, KIF18A, KIF18B, KIF23, KIFC1, KNL1, KRT7, LIF, MCM10, MCM4, MCM6, MELK, MKI67, MNS1, MYB, MYBL2, NCAPG, NDC80, NEK2, NUSAP1, OIP5, ORC6, OSM, PBK, PDE3A, PKMYT1, PLK1, PLK4, POLE2, PRC1, PRKAR2B, PSMB10, RAD51, RRM2, RSPH1, SAC3D1, SACK1D, SGO1, SKA1, SKA3, SLC26A8, SMC2, SPAG5, SPC24, SSNA1, SUV39H2, SYCE1L, TEX15, TICRR, TNF, TOP2A, TPX2, TTK, TUBB1, TYMS, UBE2C, WEE1, ZWINT
